Paper: PMC7453507
Gene lists read by software from the paper's tables and supplementary files (Rummagene). Names were converted to human gene symbols, whatever the organism studied; row order is not kept.

Column: mmr-22-04-3081.nxml--Gene; mmr-22-04-3081.nxml--Gene_1; mmr-22-04-3081.nxml--Gene_2
Caption: (5% of all DEGs), according to the ranking results of all three topological features (**Table II**)  Centralities analysis of the top 20 hub genes identified in the protein-protein interaction network from differentially expressed genes in acute ischemic stressSTAT3MAPK14BCL2CREBBPFOSRHOAMAPK1STAT1MAPK3FYNNOTCH1ACTBHDAC1PTENCDC42GSK3BPXNTLR4GRB2HIF1A
Genes (20): ACTB, BCL2, CDC42, CREBBP, FOS, FYN, GRB2, GSK3B, HDAC1, HIF1A, MAPK1, MAPK14, MAPK3, NOTCH1, PTEN, PXN, RHOA, STAT1, STAT3, TLR4
